Paper: PMC8913097
Gene lists read by software from the paper's tables and supplementary files (Rummagene). Names were converted to human gene symbols, whatever the organism studied; row order is not kept.

Column: medi-101-e28972-s001.xlsx-Table_S1-Table_S1_Coverage_of_sub-sampled_samples_of_NA12878_in_ACMG_59_genes
Caption: Supplemental Digital Content
Genes (59): ACTA2, ACTC1, APC, APOB, ATP7B, BMPR1A, BRCA1, BRCA2, CACNA1S, COL3A1, DSC2, DSG2, DSP, FBN1, GLA, KCNH2, KCNQ1, LDLR, LMNA, MEN1, MLH1, MSH2, MSH6, MUTYH, MYBPC3, MYH11, MYH7, MYL2, MYL3, NF2, OTC, PCSK9, PKP2, PMS2, PRKAG2, PTEN, RB1, RET, RYR1, RYR2, SCN5A, SDHAF2, SDHB, SDHC, SDHD, SMAD3, SMAD4, STK11, TGFBR1, TGFBR2, TMEM43, TNNI3, TNNT2, TP53, TPM1, TSC1, TSC2, VHL, WT1
